Paper: PMC3932977
Gene lists read by software from the paper's tables and supplementary files (Rummagene). Names were converted to human gene symbols, whatever the organism studied; row order is not kept.

Column: NIHMS452671-supplement-1.pdf-0-Target_molecules
Caption: most severe changes occurring in the lungs and liver from MCPIP1-deficient mice (Fig.2 & **Fig. S1**)
Genes (14): TLR4, IL5, CCL2, EBF1, IL13, IL4, PTGS2, LY96, NOD2, TLR2, FOXP3, CD14, IL6, IL17A
